Paper: PMC3140810
Source: Rummagene, which extracts columns of genes from supplementary tables. Genes are given as human symbols even where the study used another organism, and not in the table's order.

Column: ijwh-3-139.nxml--CYP450_isoform
Caption: Prussia, PA.28 Substrate concentrations for each CYP450 isoform were set close to the Km (**Table 1**)  Standard probe substrates and metabolites (modified Greenford–Ware cocktail) for initial cytochrome P450 enzyme inhibition screens from the literature. Inhibitory activity using human liver microsomes found at 10 μM and 25 μM concentrations of genistein in Fosteum®. IC50 values found for genistein in Fosteum for inhibition of CYP1A2, CYP2C8, CYP2C9, CYP2C19, and CYP2D6NameCYP1A2CYP2C8CYP2C9CYP2C19CYP2D6CYP3A4
Genes (6): CYP1A2 CYP2C19 CYP2C8 CYP2C9 CYP2D6 CYP3A4
